Source: Rummagene, which extracts columns of genes from supplementary tables. Genes are given as human symbols even where the study used another organism, and not in the table's order.

Genes (142): ANGPTL8 NYNRIN PPARA FTO MC4R MSL2 LPA MAFB SCARB1 ABCG8 PLA2G6 NPC1L1 PXK DNAH11 PABPC4 FN1 SPTLC3 SPTY2D1 LRP4 CYP26A1 ABCB11 LIPG PDXDC1 PEPD KLHL8 TOP1 TTC39B STAB1 SORT1 APOB OSBPL7 PLTP KCNK17 ZNF648 MTMR3 UGT1A1 RORA ABO PDE3A ST3GAL4 CYP7A1 HMGCR TOM1 TRIB1 HAS1 ANGPTL3 ASAP3 AMPD3 CMIP CITED2 HFE DAGLB GALNT2 VLDLR GPAM STARD3 SOX17 LIPC CTF1 RBM5 PINX1 SNX13 LCAT FAM117B MET HNF1A DLG4 TIMD4 IKZF1 INSIG2 IRF2BP2 MTARC1 BRCA2 CAPN3 TRPS1 ERGIC3 AKR1C4 TYW1B JMJD1C HBS1L RSPO3 MVK ANGPTL1 PGS1 PLEC EVI5 SETD2 ARL15 HNF4A SMIM20 GPR146 ANGPTL4 NAT2 MPP3 CILP2 CMTM6 LILRA3 LACTB CETP CPS1 ILRUN MYLIP UBE2L3 FRMD5 GSK3B ATG7 FAM13A EHBP1 BRAP CD36 SLC39A8 SBNO1 LDLR ZNF664 SNX5 OR4C46 PPP1R3B FRK IRS1 ABCA8 ABCA1 COBLL1 LRP1 RAB3GAP1 UBASH3B LDLRAP1 GCKR KAT5 RAF1 PHLDB1 LRPAP1 MAP3K1 ADH5 INSR VEGFA PCSK9 ACAD11 KLF14 LPL TMEM176A MLXIPL CSNK1G3
Column: 12944_2017_591_MOESM1_ESM.ods-Supplementary_Table_S2-Unnamed_6
Caption: to standard protocols and used to measure serum total cholesterol, triglycerides, and HDL levels [**1**]  Supplementary Tables. (ODS 129 kb)

Genes (27): ANGPTL8 CD86 LIPG LDLR AUTS2 PCSK9 LPL GCKR SYNE1 LIPC CETP MLXIPL DNAL1 PPP1R3B CILP2 LCAT SORT1 ZNF385D ANGPTL3 HPR HMGCR HNF4A TRIB1 ABCA1 LPA APOB PSORS1C1
Column: 12944_2017_591_MOESM1_ESM.ods-Supplementary_Table_S3-Unnamed_5
Caption: to standard protocols and used to measure serum total cholesterol, triglycerides, and HDL levels [**1**]  Supplementary Tables. (ODS 129 kb)

Genes (5): DNAL1 CD86 SYNE1 AUTS2 APOC3
Column: 12944_2017_591_MOESM1_ESM.ods-Supplementary_Table_S4-Unnamed_4
Caption: to standard protocols and used to measure serum total cholesterol, triglycerides, and HDL levels [**1**]  Supplementary Tables. (ODS 129 kb)

Genes (63): NPC1L1 LPA VLDLR HNF4A HNF1A GCKR BRAP FAM117B MAFB KCNK17 ASAP3 SORT1 HFE ILRUN GPR146 ABCB11 INSIG2 TRIB1 TTC39B LRPAP1 HBS1L IRF2BP2 FRK DLG4 ERGIC3 PXK PPP1R3B APOB ABO LDLRAP1 HMGCR CMTM6 PPARA TOM1 PLEC LIPC NAT2 DNAH11 LDLR EVI5 MTARC1 ABCA1 GPAM SOX17 PHLDB1 HPR MYLIP RAB3GAP1 SPTY2D1 CILP2 ANGPTL3 ST3GAL4 UBASH3B CSNK1G3 TOP1 LIPG RAF1 PCSK9 OSBPL7 CETP TIMD4 UGT1A1 CYP7A1
Column: 12944_2017_591_MOESM1_ESM.ods-Supplementary_Table_S5-Unnamed_1
Caption: to standard protocols and used to measure serum total cholesterol, triglycerides, and HDL levels [**1**]  Supplementary Tables. (ODS 129 kb)

Genes (48): MYLIP BRCA2 PPARA CMTM6 SORT1 APOB CSNK1G3 PLEC ABO UGT1A1 MTMR3 MAFB LDLRAP1 TRIB1 TOP1 GPAM LPA HNF1A ST3GAL4 DLG4 FRK HFE SOX17 NYNRIN VLDLR INSIG2 PCSK9 IRF2BP2 OSBPL7 PPP1R3B LDLR RAB3GAP1 CETP HMGCR LRPAP1 TIMD4 SNX5 MTARC1 EHBP1 DNAH11 FN1 BRAP CYP7A1 SPTLC3 ANGPTL3 ACAD11 CILP2 NPC1L1
Column: 12944_2017_591_MOESM1_ESM.ods-Supplementary_Table_S6-Unnamed_1
Caption: to standard protocols and used to measure serum total cholesterol, triglycerides, and HDL levels [**1**]  Supplementary Tables. (ODS 129 kb)

Genes (65): LIPG ACAD11 SLC39A8 ANGPTL1 FTO GALNT2 AMPD3 DAGLB PGS1 ABCA8 HAS1 SCARB1 KLF14 ABCA1 SBNO1 PPP1R3B ANGPTL4 HNF4A OR4C46 MLXIPL LILRA3 ATG7 GSK3B MC4R TTC39B CITED2 SNX13 CD36 IRS1 ZNF664 RSPO3 TRPS1 UBASH3B RBM5 CPS1 PABPC4 CMIP SMIM20 STAB1 PLTP VEGFA CETP ARL15 SETD2 LPL LRP4 UBE2L3 COBLL1 ANGPTL8 ZNF648 RORA ADH5 TMEM176A LACTB MVK LIPC IKZF1 PDE3A TRIB1 LCAT LRP1 KAT5 FAM13A STARD3 PEPD
Column: 12944_2017_591_MOESM1_ESM.ods-Supplementary_Table_S7-Unnamed_1
Caption: to standard protocols and used to measure serum total cholesterol, triglycerides, and HDL levels [**1**]  Supplementary Tables. (ODS 129 kb)

Genes (38): MPP3 PEPD INSR CTF1 RSPO3 MET MLXIPL VEGFA CAPN3 CILP2 LIPC TYW1B PINX1 MAP3K1 KLHL8 ANGPTL3 ZNF664 FTO LPA JMJD1C PDXDC1 LRPAP1 TRIB1 CYP26A1 AKR1C4 APOB PLTP MSL2 LPL IRS1 GALNT2 FRMD5 NAT2 TIMD4 CETP GCKR PLA2G6 LRP1
Column: 12944_2017_591_MOESM1_ESM.ods-Supplementary_Table_S8-Unnamed_1
Caption: to standard protocols and used to measure serum total cholesterol, triglycerides, and HDL levels [**1**]  Supplementary Tables. (ODS 129 kb)

Paper: PMC5639746
